Paper: PMC7615926
Source: Rummagene, which extracts columns of genes from supplementary tables. Genes are given as human symbols even where the study used another organism, and not in the table's order.

Column: EMS195816.nxml-Extended_Data_Table_1-Unnamed_0
Genes (26): MYOG, NES, CDH1, TAGLN, GLUL, SOX2, TEK, KLF1, CLDN5, GAPDHS, VWF, PDGFB, TAL1, MAP2, MFSD2A, BGLAP, PLVAP, OPALIN, GAD1, DES, PECAM1, GFAP, CDH5, KLF4, ERG, SPACA4

Column: EMS195816-supplement-Supplemental_data_tables_xls.xlsx-Supplementary_Table_2-Unnamed_1
Genes (146): CDH1, EPHB4, TEK, ENG, SOX2, CD14, IZUMO1, BGLAP, DLL4, PLXND1, ACTA2, ERG, PLVAP, KLF1, RHD, FLI1, RHO, DLG4, TNFRSF11A, CD19, GRIN2B, SOX18, EMCN, FGFR1, ITGB1, SLC18A3, ITGAX, APLN, GP9, SPACA4, CSPG4, BMX, PTPRB, EFNB2, IBSP, CD3D, MOG, CRYBB2, NOTCH1, SP7, SLC6A4, OPN1MW, FCGR2B, VWF, TGFBR2, GYPA, RBP3, CD22, SPI1, TIE1, CD3G, GAD2, TNP1, OLIG2, ADGRE1, SLC6A1, GLUL, DMP1, PLIN1, MPZ, CLDN5, CD163, IL5RA, KLF4, ICAM2, KLRD1, RBFOX3, OLIG1, SLC1A3, BEST1, SLC17A6, OLIG3, PTPRC, MBP, SEMA3G, PDGFRB, CAV1, RUNX2, SLC17A7, PRM2, NR4A2, ACHE, PDGFB, GAP43, NEFM, CHAT, SOX10, TPH1, CD4, ZP2, NEFH, LENEP, CD33, GFAP, TAL1, YBX2, NCAM1, SLC1A2, SOX7, SYP, GRIN1, TJP2, GP1BA, TH, FABP7, GDF9, TJP1, NRP1, ZP1, BMP15, DDX4, IZUMO1R, ADIPOQ, GJB1, SLC6A3, NEFL, KCNJ6, S100B, MAP2, MEPE, CALCA, CCR3, PAX6, PNPLA2, OSCAR, RETN, DES, AKAP4, NCR1, MYOG, SPP1, ITGAM, ZP3, NOS3, GAPDHS, GAD1, OPN1SW, CDC42, CAV2, LEP, ESM1, OPALIN, TAGLN, RPE65, FLT1, NR2F2
